Paper: PMC9686449
Source: Rummagene, which extracts columns of genes from supplementary tables. Genes are given as human symbols even where the study used another organism, and not in the table's order.

Column: Table_4.xlsx-Sheet1-Unnamed_1
Caption: with antigen and intracellular staining (ICS) utilizing an optimized 12 colour proliferation panel ( **Supplemental Table 4**)  Click here for additional data file
Genes (7): IL4 IL17A CD40LG TNF CD4 IL2 CD8A

Column: Table_1.xlsx-Sheet1-Unnamed_1
Caption: subsets to enumerate and quantitate the immune checkpoints markers CTLA-4, TIM-3, and PD-1 ( **Supplemental Table 1**)  Click here for additional data file
Genes (10): CD4 CD14 NCAM1 CD19 CCR7 FOXP3 HAVCR2 CD8A CTLA4 CD27

Column: Table_3.xlsx-Sheet1-Unnamed_1
Caption: intracellular CTLA-4 and FOXP3 using the FOXP3 fixation/permeabilization kit (Invitrogen). A 15-colour panel ( **Supplemental Table 3**)  Click here for additional data file
Genes (9): IL2 IL10 CCR7 CD4 NCAM1 IL17A LAMP1 CD8A IL4
